Gene lists read by software from the paper's tables and supplementary files (Rummagene). Names were converted to human gene symbols, whatever the organism studied; row order is not kept.

Genes (132): PYGL BCL2 BIRC2 EIF2AK2 FAS CAMK2G TNFRSF10B ZBP1 H2AC7 TNFSF10 CHMP4C H2AZ2 VDAC3 CHMP4B IL33 FASLG H2AC4 H2AC12 CHMP3 MACROH2A1 JMJD7-PLA2G4B CAPN1 H2AC17 SPATA2L RBCK1 STAT5A CHMP1A H2AX VDAC2 DNM1L HMGB1 H2AZ1 RNF103-CHMP3 PARP1 IFNGR2 PLA2G4B PLA2G4F FTH1 PLA2G4A SLC25A5 VDAC1 TNFRSF1A H2AJ VPS4A SLC25A4 STAT2 TLR3 CHMP2B PLA2G4E STAT4 STAT3 IL1A IL1B PGAM5 H2AC8 SLC25A6 HSP90AA1 CASP1 MAPK9 XIAP TLR4 IRF9 CAMK2B USP21 STAT6 HSP90AB1 STAT1 JAK2 CHMP6 MACROH2A2 CFLAR PPIA RIPK3 TRPM7 FTL JAK1 CAMK2D STAT5B H2AC11 MLKL CHMP1B ALOX15 H2AC21 CHMP5 BAX CYBB TRADD PYCARD TYK2 FADD PLA2G4D RIPK1 H2AC20 IFNA1 IFNAR1 NLRP3 PYGB SMPD1 GLUD2 AIFM1 BIRC3 CYLD SQSTM1 PPID FAF1 IFNG CAPN2 CHMP7 H2AC16 CHMP2A TICAM1 H2AC14 IFNGR1 CHMP4A PYGM GLUD1 IFNAR2 TNFRSF10A BID H2AC13 TRAF2 VPS4B TNFAIP3 JAK3 CASP8 H2AC6 SPATA2 H2AC25 CAMK2A SHARPIN GLUL TNF
Column: Table2.docx-0-Gene_Symbol
Caption: Click here for additional data file

Genes (159): SMPD1 SLC25A5 TNFRSF10B CAPN1 IFNA8 FASLG IRF9 H2AC21 H2AC7 VDAC2 JMJD7-PLA2G4B CASP8 CHMP4C PYGM PLA2G4B TRADD DNM1L IFNA13 PARP1 PYCARD IFNA21 XIAP PLA2G4E RNF103-CHMP3 H2AB3 IFNA5 H2AC13 CHMP7 SLC25A31 IFNA10 CHMP4A H2AZ2 TYK2 MAPK8 CHMP4B FAS IFNB1 H2AX TRAF5 IFNA4 IL33 CAMK2G H2AC11 H2AC19 PLA2G4F BAX STAT6 H2AJ IFNG STAT5B PPIA STAT3 ZBP1 CAMK2B STAT5A CHMP2B CHMP1A GLUD2 H2AC20 VDAC1 MAPK10 H2AC4 SLC25A4 USP21 FTH1 TNFRSF1A FAF1 RIPK3 AIFM1 TLR4 TICAM1 JAK1 TNFSF10 TNF CHMP1B H2AB2 IFNGR2 STAT1 H2AC1 GLUL TRPM7 HSP90AA1 TLR3 CASP1 IFNA17 SPATA2L TRAF2 CYBB CHMP6 IFNGR1 PYGL H2AZ1 H2AC16 TICAM2 BIRC2 H2AC18 IFNA6 PPID FADD H2AB1 H2AC25 MACROH2A2 IFNA16 CHMP2A RBCK1 PYGB BIRC3 SHARPIN PLA2G4A RIPK1 IFNA2 IL1A JAK2 H2AC15 HSP90AB1 H2AC6 EIF2AK2 CAMK2A FTL JAK3 ALOX15 TNFRSF10A MACROH2A1 IL1B PGAM5 IFNA1 H2AC17 CHMP5 H2AC8 CAMK2D BCL2 CHMP3 IFNA7 STAT4 VDAC3 TNFAIP3 MLKL CAPN2 IFNA14 SQSTM1 CYLD GLUD1 IFNAR2 STAT2 H2AC14 H2AC12 SLC25A6 VPS4B MAPK9 CFLAR BID IFNAR1 NLRP3 HMGB1 RNF31 VPS4A SPATA2 PLA2G4D PLA2G4C
Column: Table1.docx-0-Gene_Symbol
Caption: Click here for additional data file

Genes (5): SPATA2 H2AC8 GLUD1 PYGL TNFSF10
Column: Table3.docx-0-Gene_symbol
Caption: Click here for additional data file

Paper: PMC8995900
